Paper: PMC4095817
Source: Rummagene, which extracts columns of genes from supplementary tables. Genes are given as human symbols even where the study used another organism, and not in the table's order.

Column: v1.xml-Table_1-Gene_symbol
Genes (10): CXCR4, IL1B, ITGA7, MMP2, MMP3, MMP9, MTSS1, NR4A3, RORB, VEGFA
